Paper: PMC11161510
Gene lists read by software from the paper's tables and supplementary files (Rummagene). Names were converted to human gene symbols, whatever the organism studied; row order is not kept.

Column: 41698_2024_616_MOESM1_ESM.pdf-29-RNASEH2A
Genes (16): PAK3, HP1BP3, SGO2, NEK2, BORA, MCM2, KIF15, SPC25, SMC2, MCM7, NDE1, SPAG5, H2AX, CENPL, CHEK1, MAD2L1
